Source: Rummagene, which extracts columns of genes from supplementary tables. Genes are given as human symbols even where the study used another organism, and not in the table's order.

Genes (15): CLCN5 DMP1 ENPP1 FAM20C FGF23 FGFR1 GNAS INPPL1 NF1 NHERF1 OCRL PHEX SGK3 SLC34A1 SLC34A3
Column: v1.xml-Table_1-Gene; v1.xml-Table_2-Gene

Paper: PMC13745948
